Gene lists read by software from the paper's tables and supplementary files (Rummagene). Names were converted to human gene symbols, whatever the organism studied; row order is not kept.

Genes (7): ACTB GAPDH IFI44 ISG15 OAS1 PPIA RSAD2
Column: 41598_2025_Article_1996.nxml-Table_1-Target_Name

Paper: PMC12092828
